Paper: PMC10572814
Source: Rummagene, which extracts columns of genes from supplementary tables. Genes are given as human symbols even where the study used another organism, and not in the table's order.

Column: ijms-24-14679.nxml--TAAs
Caption: lines [32]. These reports suggest that CTAs can be targets for developing anticancer therapeutics. **Table 1**  Functions and locations of TAAsSPAG9PAGE4CT45A1SSX1SSX2MAGEC2MAGEA3MAGEA9PLAC1CAGEPRAMESEMG1 and SEMG2
Genes (11): CT45A1 DDX53 MAGEA3 MAGEA9 MAGEC2 PAGE4 PLAC1 PRAME SPAG9 SSX1 SSX2
